Paper: PMC13510891
Gene lists read by software from the paper's tables and supplementary files (Rummagene). Names were converted to human gene symbols, whatever the organism studied; row order is not kept.

Column: v1.xml-Table_2-Gene
Genes (6): FNDC5 GAPDH OSTN RYR1 TFAM UCP3
